Paper: PMC11134429
Gene lists read by software from the paper's tables and supplementary files (Rummagene). Names were converted to human gene symbols, whatever the organism studied; row order is not kept.

Column: jcav15p3596.nxml-Table_2-CTA-related_genes
Genes (11): SAGE1 THY1 DNMT1 MAGEA11 CHEK1 ANGPT2 ELOVL4 PLAC1 TFDP3 EZH2 MAGEA3
